Paper: PMC7593539
Source: Rummagene, which extracts columns of genes from supplementary tables. Genes are given as human symbols even where the study used another organism, and not in the table's order.

Column: bsr-40-bsr20201012.nxml--ID; bsr-40-bsr20201012.nxml--Gene
Caption: more accurately, the relationships were analyzed between seven hub IRGs and IRG prognostic model (**Table 2**)  Relationships between the expressions of the immune-related genes and the clinicopathological factors in stomach adenocarcinomaTLR7KLKB1CGB5GRPAMHR2LGR6CTLA4Risk Score
Genes (7): GRP TLR7 CGB5 CTLA4 KLKB1 LGR6 AMHR2
